Paper: PMC10304605
Source: Rummagene, which extracts columns of genes from supplementary tables. Genes are given as human symbols even where the study used another organism, and not in the table's order.

Column: 13148_2023_Article_1520.pdf-2-Nearest_gene
Genes (37): AGBL4, ANKS1B, AVPR1A, CACNG3, CHRM2, CTIF, DPYSL5, DSC3, ERBB4, FLRT2, FOXI2, GBX2, GDNF, GRM3, HS3ST1, HTR5A, ICA1L, JAML, KDM2A, LRATD1, LRMDA, MTMR7, PDE4B, PRDM6, RBFOX1, RUBCNL, SOX1, SOX17, SP8, STK10, TLN2, TMEM179, TRIL, TRIM6, WNT5A, ZC2HC1A, ZNF835

Column: 13148_2023_Article_1520.pdf-4-TRIM6
Genes (6): AGBL4, FLRT2, LRATD1, SOX1, SOX17, TLN2

Column: 13148_2023_1520_MOESM1_ESM.xlsx-Supplementary_Table_S1-Unnamed_5
Caption: Region-based analysis identified **1**  Additional file 1. The supplemental tables showing the additional results
Genes (115): AADAT, ACY3, ADGRG6, ADGRL2, AGBL4, ALDH1A2, ATP10A, AVPR1A, B3GALNT1, C8orf34, CADPS2, CDH2, CHL1, CHST13, CIZ1, CNTN4, CNTNAP2, CTNNA2, CYBC1, DGKD, DNAH9, DOCK1, DPP10, DSC3, DUSP22, ELAVL2, EPB41L3, EPHA5, ERBB4, ESRRG, EYA4, FAT1, FBN2, FBXL7, FGFR2, FLRT2, FOXI2, FSTL5, GALNT13, GALNT17, GPR158, GRM7, GSDMD, IRS2, IRX1, KCNN2, LGI2, LRATD1, LRRC3B, LRRC7, LYPD6, MAGI2, MAL2, MATN3, MDGA2, NCKAP5, NETO1, NKX6-2, OTX1, PAPLN, PCDH17, PCDH7, PDE10A, PDE3A, PLK2, PRDM9, PRKAA2, PSTPIP2, PTF1A, PTPRB, RAB38, RBFOX1, RNF217, RYR3, SALL1, SALL3, SEMA3D, SEMA6D, SLC25A24, SLC6A12, SLC7A2, SOX1, SOX11, SOX17, SP8, SPPL2B, ST6GAL2, STK32B, SYT9, TBX18, THBD, THRB, TJP1, TNNT1, TRAPPC9, TRHDE, TRIM61, UCP1, UNC5C, UNC5D, VWC2, WNT2, WNT5A, ZFP28, ZFPM2, ZIC1, ZMIZ1, ZNF135, ZNF300, ZNF385D, ZNF470, ZNF471, ZNF667, ZNF835, ZSCAN1

Column: 13148_2023_1520_MOESM1_ESM.xlsx-Supplementary_Table_S9-Unnamed_1
Caption: Region-based analysis identified **1**  Additional file 1. The supplemental tables showing the additional results
Genes (7): AGBL4, FLRT2, LRATD1, SOX1, SOX17, TLN2, TRIM6

Column: 13148_2023_1520_MOESM1_ESM.xlsx-Supplementary_Table_S11-Supplementary_Table_S11_Primers_for_quantitative_real-time_PCR
Caption: Region-based analysis identified **1**  Additional file 1. The supplemental tables showing the additional results
Genes (6): FLRT2, ICAM1, SELE, TLN2, TRIM6, VCAM1
